Paper: PMC8446523
Gene lists read by software from the paper's tables and supplementary files (Rummagene). Names were converted to human gene symbols, whatever the organism studied; row order is not kept.

Column: Table_11.XLSX-S009-Unnamed_9
Caption: loop anchor with a region at the CDKN2B(-AS1) locus in samples S009 and S010 (**Supplementary Table 11**)  Click here for additional data file
Genes (112): ARF6, ARHGAP27, ARID5B, ARL4C, ARPIN-AP3S2, ATF7IP, ATG5, ATOX1, ATXN10, ATXN7L1, BAIAP2, BRF1, CACNA1A, CCDC7, CD9, CEBPB, CREB3L1, CTNND1, DCAF5, DENND3, DLG1, DLGAP1, ELFN2, EXT1, FAM131C, FAM81A, FBLN1, FBXO32, FCHSD2, FGD6, FNDC3B, FSCN1, GALNT2, GAPVD1, GRHL2, HDDC2, HIF1A, HSF2BP, IER5, IER5L, IGF1R, IQCJ-SCHIP1, IRF2BPL, ITGA6, ITM2B, KIAA1671, KLF10, KLHDC4, KRT23, KRT5, KRT83, LAMC1, MACF1, MAP3K14, MBOAT2, ME3, MET, MICAL2, MYO10, MYO1E, MYOF, NET1, NID1, NRF1, PARP11, PDP1, PKNOX2, PLXNA2, PPFIBP1, PPP1CB, PPP1R12B, PPP1R13B, PRKCH, PTK2, PTPN14, PXN, RESF1, RIBC2, RSPH3, RTKN2, RYK, SEZ6, SH3PXD2A, SHB, SHOC1, SLC24A3, SLC36A1, SLC8A2, SMAD3, ST3GAL2, STN1, TANGO6, TBL1XR1, TEX44, TGIF1, TMC1, TMEM207, TNFSF10, TPRG1, TRIM29, TRPM8, UGCG, UPK3A, USP10, USP42, VEGFA, VIT, VPS13D, VWF, WNT7B, XPR1, ZC3HC1

Column: Table_12.XLSX-Proximal_Genes-Unnamed_3
Caption: scores between 0.6 and 0.8, which shows that the two replicates are highly correlated (**Supplementary Table 12**)  Click here for additional data file
Genes (34): ACBD3, AGRN, AHDC1, AK2, ARHGEF19, BCAR3, C1orf116, C1orf159, CITED4, DHRS3, EPHA2, EPHB2, FBLIM1, FHAD1, GALNT2, IER5, IL6R, KIRREL1, LAMC1, LAMC2, MACF1, PLXNA2, PPP1R12B, PTPN14, RNF19B, RNF223, SHE, SLC2A1, SPEN, ST3GAL3, SYT2, UQCRHL, VPS13D, WASF2

Column: Table_12.XLSX-S009-List_of_genes_with_both_proximal_and_distal_SE_in_S009
Caption: scores between 0.6 and 0.8, which shows that the two replicates are highly correlated (**Supplementary Table 12**)  Click here for additional data file
Genes (8): GALNT2, IER5, LAMC1, MACF1, PLXNA2, PPP1R12B, PTPN14, VPS13D

Column: Table_12.XLSX-S010-List_of_genes_with_both_proximal_and_distal_SE_in_S010
Caption: scores between 0.6 and 0.8, which shows that the two replicates are highly correlated (**Supplementary Table 12**)  Click here for additional data file
Genes (5): IER5, MACF1, PLXNA2, PPP1R12B, RNF19B

Column: Table_12.XLSX-HK1-List_of_genes_with_both_proximal_and_distal_SE_in_HK1
Caption: scores between 0.6 and 0.8, which shows that the two replicates are highly correlated (**Supplementary Table 12**)  Click here for additional data file
Genes (15): ARHGEF19, DHRS3, EPHA2, EPHB2, GALNT2, IER5, IL6R, KIRREL1, LAMC1, LAMC2, MACF1, PLXNA2, PPP1R12B, RNF19B, VPS13D
